Paper: PMC6500018
Source: Rummagene, which extracts columns of genes from supplementary tables. Genes are given as human symbols even where the study used another organism, and not in the table's order.

Column: 12879_2019_Article_4008.nxml--Variable
Genes (5): AR, ARSD, JAG1, LDLRAP1, SERPINF2
